Paper: PMC12377306
Gene lists read by software from the paper's tables and supplementary files (Rummagene). Names were converted to human gene symbols, whatever the organism studied; row order is not kept.

Column: v1.xml-Table_2-pre-NACT
Genes (21): ABCA3, ADAMTS19, ATAD2, BRCA1, BRCA2, CRYBG1, DNAH14, FAM171A2, FREM3, GREB1, ITPKB, KCND2, LAMA5, MAP6, PDE4DIP, PLXNB3, SMAD6, STARD9, TEP1, TNRC18, TRIP11

Column: v1.xml-Table_2-post-NACT
Genes (36): AFF3, AGAP6, AKAP8, ANKRD36, CARD6, CASP8AP2, DNAH14, DNMBP, FAM171B, GPRIN1, GRIN3B, ITPKB, KMT2C, LAMA5, LEKR1, LGR6, LRP8, LYST, MAML3, MS4A14, NACAD, NEB, NPIPB11, PDZD2, PIEZO1, PPP6R3, PSG6, RAI1, RAPGEF3, RTF1, SPHKAP, TEP1, TP53, USH2A, VWA5B1, WNK1
